Source: Rummagene, which extracts columns of genes from supplementary tables. Genes are given as human symbols even where the study used another organism, and not in the table's order.

Genes (1915): ZC3H7A, LRRK2, TJAP1, MPP3, KIAA0232, PCDHGB2, SLC9A7, NRG1, IDE, MTMR12, NASP, NKAPD1, PDE4DIP, LHCGR, SLC15A3, SLC52A2, UNC93B1, DNAH6, HOXA1, CD1B, CLUH, PCDHB7, TCF7L1, C16orf96, DOP1B, CTNND2, ERCC4, BCAR3, NPC1, SSC5D, VRK3, PRR13, DNAH17, ELP2, NEK4, NLK, ARMC12, GMIP, CNNM2, WDR74, ADARB2, L3MBTL1, RIF1, ATP13A2, DHRS9, TRIM24, KCNC3, ZNF600, GIT1, KIRREL3, TFPI, RARG, GIGYF2, ATG16L2, PLAAT1, OBSCN, TBXAS1, PRDM14, FOXB1, SHISAL2A, PLEKHH1, MRGPRE, PLA2R1, ADGRL1, CLCN3, FANCB, IPCEF1, LOX, EVI2B, PGBD5, CIC, ASTE1, DNMT1, ZNF202, SHROOM2, MATN4, BACH2, NETO1, PAMR1, SMOX, HECW2, HCFC2, CD82, AGBL2, DNAJA3, ZNF382, OTX2, EXOC3L4, PI16, NLRP12, ZRANB1, USP26, NPIPB5, FAM227B, RADIL, KRT75, MAPKAPK5, SZT2, RBM47, EAF2, PHKA1, ITSN1, SLC46A3, GAS2L2, CLK3, KCNJ14, DET1, CD58, SERPINB4, ADAM28, EPS8L2, FBN3, MUC4, ATG2A, COL5A2, SLC24A4, WLS, SHISA3, NBPF10, AHRR, NOTCH2, RAC1, CAPN7, PAN3, GHDC, UBR4, TRMT44, TOGARAM2, APOC2, ACAD10, ARHGAP24, CACTIN, SETD1B, NEMF, ABCB5, LAMA5, GJA5, CATSPER4, MATN2, EMILIN1, G6PC1, CLEC1B, SIRT2, AGAP6, ANK3, KL, NCOR2, GRIN2C, OR5D18, EGFR, DNAJC13, ARAP1, JPH1, ZNF511, SCARF2, TOX2, NFIB, ITGA7, SACS, APC, MMP21, LENG9, KCTD7, ALOX12B, TMBIM1, ULK4, KRT24, TRIM63, TECRL, DPP3, TRIM8, SVIL, ISLR2, SIX1, EMC2, BAX, LARP4B, SINHCAF, NLRP7, TAFA5, ACO2, FCGR3B, CDH13, JAKMIP1, DFFB, EPOP, CHD8, ZFP41, VPS33B, SPTBN2, TRAK1, CSPG4, SPHKAP, XIRP1, TAL1, FASN, TCERG1, FBXO42, FURIN, CABP1, CACNA1D, D2HGDH, EFNB3, SHISA2, GDF5, MADD, BMPR1B, OAS3, ZNF674, PGPEP1, ATXN2L, LGALS12, MBTPS1, GNAI2, AGO2, UBASH3A, OXER1, RCAN2, POLR1G, SLC25A25, OR2A7, GTSF1L, LRRC14B, ZMYM2, KRTAP1-4, ZC3H4, LRATD1, KIRREL2, RPN2, SNRNP200, RPL22, UBA1, HERC1, GINS1, DCUN1D5, ZBTB21, GPR32, PTPRT, HIF3A, MEPCE, SPTA1, SH3GLB1, GPR55, DOCK4, ALDH2, TAF1B, ODAD3, CHPT1, SLC35G5, DENND3, EDC4, RAB3GAP2, BAAT, UGT2A1, ACTL6B, LYSET, TP53, TNRC18, COLEC10, CCDC170, RHPN1, SPEN, EPPK1, TMPRSS13, HAND1, KRTAP6-3, ZNF395, GDF6, NDUFA12, PANK1, LGALS1, GRIP1, USP33, ASPDH, DISC1, CWH43, RBM25, EXO5, POLQ, ZMPSTE24, LYAR, KIDINS220, ELOVL5, LIPI, C1orf116, FASTKD2, TSPYL2, NKAIN1, FAM222A, SELENOV, RLF, DSCAML1, NEFH, UBXN2B, CRACD, SHCBP1L, MYOCD, RNF6, ASB11, ZNF804B, CEP164, SPICE1, NIBAN2, ETFDH, CD93, COL16A1, CYP17A1, AAMP, TRMT10A, CASKIN1, EPB41L1, DNAJC4, SLFN12, PTPRF, IL17RB, OLFM3, KDM5A, HHIPL1, SPATS1, PLEKHG1, IGFN1, CDH16, TKTL2, UNC80, ZNF517, DNAAF9, HECTD4, EPM2AIP1, MBL2, ANO5, SRFBP1, SPTB, SCUBE3, S1PR2, SNRPC, BARD1, RAD50, TNRC6B, EMX1, COL6A1, ZNF516, MC5R, TAF11, NSD3, CCDC40, PAK6, NRIP1, MYO1B, ANTXRL, PCDH19, RTL9, MAP3K3, MUC16, SLC30A8, CCDC88A, LLGL2, TMPRSS11B, CHERP, LRIG1, KRT15, POP1, LRIF1, HDAC5, PCLO, ANTXR2, ZIC4, DMXL1, DPF3, NSD1, NDST3, TP73, SFSWAP, DCLK3, TMEM117, CD81, MYH9, TRPV1, SRP54, CHST2, PLPP4, PNPLA6, MYOM2, POU3F1, ZNF451, DUOX1, NOB1, SLC13A3, CDH2, PRP4K, CELF4, SHOC1, CACNA1G, SHISA7, TLE6, OR52R1, ITPR3, ASB10, LSS, TAS2R42, UNC50, SRP72, PODNL1, CORO6, GSTP1, ARL4C, ESYT1, COL8A1, IP6K3, TCF4, CHGB, UFSP2, ELL, DDX27, LRRK1, MUC2, TTYH1, PHKB, LDB3, FUT9, DCAF4L1, AHNAK, CFAP54, CHST6, FHAD1, ITPRID1, NFATC4, PLD2, H1-1, MAP7, CPB2, B4GALT4, CLEC16A, VPS41, LRRTM4, KRABD3, TMED1, CCT6B, BSN, RBM33, SPTBN4, CUL7, PRTG, BEST2, NOD1, ATP13A5, AADACL2, POM121C, TRIM2, ARV1, TUBE1, IGF2R, PHF20L1, DOCK10, CLDN18, VIRMA, SLC6A4, SHISA6, PRRC2C, GPR62, POTEG, PLPP1, GALC, USP34, C5, PRR35, ASB12, PLEC, ARHGEF33, KIF26A, SORCS3, SEZ6L, ADAMTS1, SLC35D1, P4HB, RCBTB2, SLC25A42, NCOA6, CD79A, DLGAP2, UBTD1, COL4A5, EXTL3, RIMBP2, ZNF248, RSPH6A, EHBP1, KLB, TCHP, FPR1, RIMS1, ZNF43, RNF145, RIPK4, LNPEP, CRNKL1, TIAL1, HECTD3, ZBTB46, KCNA4, PRSS27, RAI1, GSDMB, DACT1, ERBB3, ABCC12, GRID2IP, MORN4, TREH, ITGB4, DCC, SPMIP4, ANKRD11, TNFRSF10D, ADM, OR2C3, DCHS1, ABHD16B, HDAC2, STK35, SLC35B4, EQTN, CAPN14, DVL1, TECTB, PHF3, HMCN1, OR7D2, KRTAP4-3, TMEM74, GSTZ1, OR1A2, PCDHB10, NHSL1, NRG3, ANKRD24, CLIP1, POU5F2, ZNF638, OR7E24, CCAR2, KCTD12, RIMS2, TERT, SCARB1, DNER, DYSF, SLC18A1, FASTKD4, SLC25A44, CCDC80, ZNF525, SRRM2, ORC3, FLOT2, PLXNA1, ASB14, PACS2, ADAM21, TSPYL4, PTPN2, KBTBD2, CDH1, CARMIL2, SALL4, IPO13, MCM5, PLEK2, KIF4B, SERPINB10, PRKCSH, NR1H4, ACTBL2, PRPF31, PWWP2B, CTNND1, PMM2, RYR1, BCL9, AP3B1, FBXL2, ZNF140, WNT9B, HOXA5, HDLBP, FAT1, NTAN1, CRTC1, PALM3, FLG, PNISR, PPP1R16A, TBC1D17, WNK1, WNT11, IPO7, SLC26A3, TMC5, PXMP4, ZC3H12C, IQSEC3, BATF3, MAPK15, AMPD2, IL40, GDF7, DPY19L2, ZWINT, NEIL1, HIC2, PRPF8, COG2, INVS, FCN1, GON4L, PLK5, UBQLN2, CLDN15, PRPH, LPIN1, AGR2, PCDHA12, FBXL19, PLEKHA4, PLPPR4, NLRP11, CCDC6, ZNF891, RBMXL1, NOS3, PHF14, HCAR2, PLAGL2, ALDH1A3, ITGA2, BNIP5, EEA1, TSGA13, TSC22D4, ACP6, FAM9A, RPS5, GREB1L, PAIP2, ARHGAP10, ARHGEF40, SCN1B, CYP2B6, FOXK2, SETD1A, TNRC6C, SLC12A6, PPFIA1, EOMES, ENAM, TANC2, HELB, CACNA1H, TMEM222, CFAP47, TUT7, KRT222, CCDC157, EEFSEC, ACBD5, XDH, DGKZ, CCDC88C, HTR6, VWA5A, ZNF324, SMARCC1, YTHDF3, GLB1L2, PRKDC, KCNH3, LRRC74A, TP63, GFUS, ONECUT1, ERN2, LZTR1, OR5AN1, MIDEAS, ARSD, ACAP3, ARHGAP21, MUSK, DSPP, KIF13A, RBMX, DDX56, MBTD1, STARD10, ZAR1, GPR156, SHKBP1, NOXRED1, BACE1, FGFRL1, COL6A6, CCDC136, FETUB, CASP14, LUC7L, PKN3, BICRA, SLF1, GRK6, DDX43, RGS4, PRSS56, FYB2, DPYD, CAMTA1, OR6C75, PIK3R6, IFIT2, GOLGA6L4, AASDH, ZBED11, IKBIP, ASAP3, PAX8, FAM204A, LTK, NINJ2, GART, WIPF3, STRC, SLC16A12, SPOCK3, MMS22L, KNOP1, DNAH5, DHRS11, RNF223, HELZ2, LARP7, EPN1, MYO3B, BCL9L, HMCN2, MIA3, DRD5, SIAH1, RSPH4A, PCDHGA8, SLIT3, SLC2A5, AURKC, KIF7, TMC1, ZEB1, EVI5L, SYNPO2L, TENM1, NOD2, SIPA1L3, PCDHB5, PARL, CNOT12, KCNG1, CLDN1, KIF20B, ZNF534, TNK2, SFRP1, CDC23, SLC35G2, PLIN1, PCDHA2, WASF2, KIAA1549L, CACNA1B, ZNF350, HORMAD1, IWS1, ZBTB8B, G6PC3, FRY, TNS2, GPC5, SLC14A1, UPF3A, WSCD2, PCDHB11, HNRNPAB, HK3, SCYL2, OXA1L, ZNF729, KCNB2, TPTE, TBXA2R, ATP10D, TTK, CST11, CTSD, IL36B, CDS1, ELP6, CNGB3, OR4D1, EMC10, ACOT13, TNFRSF12A, CEBPE, DNAJC5, SRGAP3, PSMD9, DOCK3, ATP2B3, ZNF234, RAPGEF3, LIN7C, CYP2C18, SARDH, CYP3A4, VAV2, USP40, SLC6A2, DIS3L, ATRN, ZBTB48, OR7C1, FAM91A1, FOXJ2, PLEKHG4B, BAIAP2, AGPAT3, HMGCS2, IRS4, E2F2, GPR179, TRIM13, CEL, TULP1, LCLAT1, ZNF280D, CNKSR1, SACK1H, HEATR5A, IQGAP3, DOK4, MSH6, TRAPPC8, TECTA, CYTH3, TMBIM4, YLPM1, FBXW10, TRIM58, CNOT1, FASTKD3, SYNCRIP, HIRIP3, SULT2B1, LAMC3, SHBG, MARCHF9, ZNF625, OR5J2, PLEKHA6, PLPPR3, GALR1, IFT88, ZNF776, TSSK6, JAKMIP3, VRTN, VCAM1, DHX57, ZFHX3, CALCR, GRM3, USF3, DNA2, RGS11, SOHLH2, GABRG2, GRIK2, VCL, PNPLA1, PTPRJ, LASP1, XRN2, RNF25, WWC1, APOL6, WDFY3, DECR2, OTOP2, SH2B2, CATIP, BMPR2, ISLR, GUF1, ADGRL4, PTK2B, RGP1, SYNM, LAMC1, ACSM2B, LMAN1, TAF7L, MED8, IQSEC2, ZC3H13, PDS5A, ENTPD3, N4BP3, PHLPP1, ADGRV1, MMP2, MED1, CFHR5, EBF1, SULT1E1, SCAF1, LHX2, PTPRK, IFT140, NOL10, ITGA10, ECE2, CMKLR2, MAP1S, MAP4K5, MTX1, GOLGA3, NOX5, YME1L1, CEP350, UBE2O, ADGRA2, ARSG, CLK4, GRAP, FBXL20, METTL25B, ZFAND5, ZFYVE28, RIGI, SANBR, TRPV6, OCA2, MOGAT2, SDAD1, PEX14, TMPRSS6, RFX7, OR4S2, PUM2, SCNN1D, SPOCK2, PTPN21, CACNA1S, SLC25A12, CEP112, VEZT, SEC24B, YARS1, RMDN3, C20orf173, ANGPTL5, MST1, SH3BP1, CUL2, KLHDC4, ABCA4, KRTAP10-3, C6orf141, IRF5, TRPM4, MDN1, SYCP1, CPEB4, ESPN, SLC16A13, PITRM1, RCOR3, ARHGAP6, ABCA9, PLXNA2, CDCP2, ACVR2A, PABPC1L, POLA2, GREB1, TRMT2A, KLF12, SNAPC1, SH3PXD2A, FAIM, CCT4, ODAPH, SAP130, PCDHGB7, FNDC1, CASKIN2, CDC7, EPRS1, CUX1, ORAI1, PPRC1, CASP5, RNH1, GPA33, ADGRL3, COL9A3, SMG6, TAAR6, CATSPERB, GPR108, DYNC2I1, MYH8, SETDB2, PIK3R1, MTCL1, QSOX1, RNF151, EPN2, KCTD13, MRTFA, F2R, CAMSAP1, DIS3L2, CATSPERT, ERO1B, DHX37, TOX3, OR4K2, GAK, PCSK4, CYTH4, CDC25B, TMEM63C, MTCH1, RCOR2, INSM2, PEX1, CCDC175, DSEL, TENM2, HINT3, ARC, AR, ARHGEF2, SLC66A3, MBIP, SLC9A1, MTHFD1, AP2A2, CHST14, ZNF765, VWDE, POLE, CEP290, CHD3, RC3H1, CHD1, TFE3, EDAR, PYHIN1, MB21D2, KDM4A, HAP1, EVC2, PLIN4, H2AC20, CCDC191, NTNG1, VWF, CRHR2, LRRC71, ANKIB1, CLDN14, TRIO, MMEL1, ADGRB1, SLC27A6, ADCK1, PPP4R3A, MAP3K15, STRN4, EP400, NBN, LRP1B, NKX1-1, APOBR, PPL, PSG9, KDM4B, ADD3, SPSB3, CACNA1I, SELENOM, TMPRSS3, THSD7A, FBXL18, USP32, CLDN19, DCTN1, DNAH3, NCAM1, MED31, PDE12, ARL4D, RBM42, PRKCZ, ZFAT, ZNF423, RSBN1, TBC1D3G, EVC, CECR2, SUPV3L1, TAF4, ADD1, ALDH1A2, SEC31A, FAM184B, SLC15A4, GLO1, CHD2, KRT6B, STAT5A, RAG1, CFAP53, FAM193B, SCAF4, EPHB1, KMT2E, SPATA33, CEP170B, MVK, DIO1, FIGN, KIR3DL1, LINGO3, NOTO, FREM2, IKZF4, LRRC4B, NAB2, PCNX3, NUMA1, ADGRA1, EIF2AK3, NOVA1, MSH3, MPDZ, MCM2, WDR24, ATR, KCNJ3, ITGA2B, SALL2, ELOA2, DNAJC16, EPHA5, DDX11, ABLIM2, TAS2R8, FHDC1, RPL14, MOSPD1, OR7C2, MYO6, PLXNB2, VCP, EVA1B, EPS8L3, TRPC7, NF1, SLC9A4, WASF3, NPR2, DHFR2, SMC5, TTYH3, AKAP4, CCNL2, CTTN, MEX3A, NKX2-5, CLIP4, CCDC120, ERICH3, ABCC5, WNK2, MN1, SOX8, DHX36, LAMA2, SLC7A13, MEGF8, MBD5, B3GAT2, ZDHHC6, DNAJC14, OR10J1, NFATC3, APBA1, ALPK3, TRAPPC9, DDX60L, DNAH7, SMTN, NXPH4, MARF1, KCNMA1, FNDC11, CEACAM16, NAV1, ARPP21, TNS3, PHRF1, FREM1, SPPL2C, PAX7, KDM6B, SYCE2, DZIP1L, NPRL3, KIF1C, ZNF44, KASH5, PCDHA13, BST1, SEC24A, LIX1L, OR14C36, CYP11B1, FBRS, LMBR1, CASR, CCDC63, STK38, MUC12, SCAPER, PRMT5, CLEC7A, TBX20, CTDSP1, SH2D6, HIRA, BCL6B, BLTP3B, SORBS2, NDRG1, OLFM1, KRAS, COL2A1, FSIP2, KLF17, DLGAP4, KRT3, MYH3, UCKL1, MEP1B, VASP, CAPN15, PLSCR5, FKBP9, RAD23A, VPS13C, SOX6, SRRM5, SLC4A3, SETBP1, SUPT20H, RANBP10, TRAPPC12, MIDN, SLC5A11, CA4, CLSPN, APPL1, GRK4, ERBB4, TRPS1, APOL5, EIF2AK1, TMCC2, MGAM, MAP2, FMN2, OR8A1, NIPBL, CAMTA2, CD160, MXRA8, HCFC1, ZNF805, CARD11, NKX2-8, HARS2, NAV2, IGSF9B, ARFGAP3, DICER1, ANKRD36, NPBWR1, ASTN2, USH2A, ADSS1, OPLAH, BAIAP2L1, NOXA1, SKOR2, PLOD3, GPX1, SHANK2, STRA6, DVL2, VIM, MIS18BP1, CHRNA4, GABRQ, ABHD14B, ADAMTSL2, TBC1D4, CCDC144A, TMEM132C, PCDHA3, NHERF2, ICAM5, GPD1L, MAGEB5, KANSL1L, ZNF394, METTL3, CPLX3, SH3BP4, QKI, PIGG, FITM2, CNTNAP5, PTPN23, NBPF14, NEK1, BABAM2, CACFD1, KCNK13, NOTCH1, ADCY9, ZNF710, SWAP70, NPHS1, TBC1D22B, CRYBA2, TM7SF3, FAM199X, XIRP2, SLC18A3, ZBTB39, SLC35F5, OTUD1, OR52B6, RHOXF1, SEPTIN4, DST, TRPM6, ZNF219, PRR11, PLCG1, ANO3, ICA1, CARS1, DLGAP3, B3GALT6, MGA, SREBF2, SESN3, SEC23IP, BIN1, OR6C76, TET2, PADI3, RNPEP, SLC16A6, MAN1B1, SECISBP2L, LUC7L3, RNPC3, OR8G1, ZEB2, SRCAP, TDRD9, MYPN, ADPRHL1, MTCL2, LRP2, CAB39, SAE1, ANKRD18B, PAM, KCNQ1, PPP1R3F, ATP12A, SMARCA2, NLRP2, CRACDL, EIF2D, TBC1D8B, CKB, FGFR1, RBBP7, ADAMTS18, MYO5C, SCN9A, ZAN, PCDHGA7, ASXL2, AXIN1, ADAMTS20, PLBD2, CELSR3, WDR13, ZSWIM4, SLC27A3, SLC16A4, KIRREL1, USP38, ATG13, PCDHB12, SLCO2B1, ENG, OR11L1, TLX3, PRRC2B, CLSTN2, NR3C1, WDR81, COBL, SLC30A9, LMTK3, LIMCH1, HTRA3, C6, KRT2, DAZAP1, TRPM3, MYO9A, MUC5B, NR0B1, GBP3, EPG5, DNAH1, TYK2, PLK1, LZTS3, TUBGCP2, SEMA6B, ATP10A, ZNF746, EVI5, SLC25A46, ZNF106, SSRP1, TMEM94, DNTTIP1, TRPV4, LRP1, EIF2AK4, RBBP8, ATP2B1, FHOD3, OR9K2, CABLES1, MTMR10, ASCC3, BRAF, XKR4, ATAD3B, JMJD6, ERBB2, OR2T6, URGCP, SYCP3, SLC39A3, GRIK4, PRPF19, NAA15, ZFYVE16, SLC11A1, NPC1L1, KLHL34, ATP8A2, FOXP1, RNF43, LILRA5, EIF4G1, FMR1, COL5A1, AGO1, PIK3C2G, MAST2, TRIM56, PCDH17, TOPBP1, WDR26, CBX6, ADNP2, SFRP5, ANAPC1, MARCHF11, SI, XYLT1, LARS1, PCDH1, PIK3C2A, CDCA7L, TNIK, PLXND1, MUC17, SAFB2, WSB1, FOXI2, TAF1L, QPRT, SCARA3, NECTIN4, SLC5A2, TRPM2, MAGEL2, CAPN11, RUSC1, POMGNT2, LILRA2, BIRC6, SIRT6, YBX3, SIX5, DNAH11, SPATA31G1, KIF6, SRSF11, LRGUK, ISG20L2, GUCY2C, ZFP92, FUBP1, SPATC1L, BMP3, MKI67, INSYN2A, MMS19, ADRA1D, INPP5J, ADAMTS19, EIF4G3, AIM2, ZNF697, HEPACAM, DLL1, CFHR3, SACK1E, PRF1, PTPRU, SQOR, PEG10, LARP1B, TMEM169, SVOP, MAPKBP1, LRTM3, FRYL, SLC67A2, USP21, GPR87, RFX8, ARHGAP33, CCDC70, PTCH2, CFAP299, GPATCH2, SLC2A4RG, PNPT1, ANP32E, ZNF609, TDRD6, NAT10, CD163L1, NFE2L1, INPPL1, ADAMTSL1, AMHR2, HCN4, NDUFC2, CCN6, ALS2CL, USP24, DSG2, DPEP3, ARMCX4, LIPK, PLEKHG3, OR6S1, SPATA31F1, OR52N5, ZNF12, MRTFB, TCTA, OTOGL, KIAA1549, SLC20A1, PIGO, ISM1, HAUS1, PCDH15, KLHL29, CYBB, PYCR3, MGAT4B, FABP9, CDC42BPA, NIPAL4, EXOC3, UBASH3B, KIAA0408, INSL4, TNFSF13, RTL3, PBLD, GALNT16, CH25H, CALCRL, ARFGEF2, GPR18, NUP205, SDK1, FCSK, TTF1, GPRIN3, MYL12A, DISP3, PROKR1, DTNA, SIGMAR1, RNASEH2B, CUX2, KRTAP12-3, GPR75, TCF15, SEC23B, PROSER3, NBEA, FBXO21, MEF2B, ZNF775, SPATA31D1, ZMIZ2, CELSR1, GMEB1, SLC25A52, TSPAN9, ABHD8, PNPLA7, SDSL, IER5L, USP54, UBR5, ANK2, NGFR, RPA2, OBI1, SYNE1, SEMA3F, KIF2A, RASGRF2, OXSM, SACK1F, GPR19, INPP5D, OSBPL1A, MCM3AP, TRUB1, PLOD1, ADAMTS5, CFAP221, LIMK2, FNBP1, PARD6G, THSD7B, PLCH2, SALL3, PTGS1, TPRX1, BPIFB6, TNS1, MFAP3L, SLC9B1, NOP2, ADPGK, FBXW7, DCSTAMP, PPP1R9A, CFAP43, STT3B, RFX5, LTBP3, B3GAT1, NAA40, OR5AR1, APIP, GPR63, JPH4, APOB, RECQL, SYNJ1, SLCO1C1, REPIN1, TCF3, OR51B4, RNF19A, KIF5B, ACACB, TMEM259, MAZ, EZHIP, CYP4F12, DDT, TUBGCP6, CYP11B2, CAVIN2, TTF2, C12orf56, NEB, ZMIZ1, DNAI3, ACAP2, GORASP1, SURF6, ECEL1, NCKAP1, CHD9, NRXN2, IDO1, MANEA, ALAS2, TOR3A, RPH3A, LINGO1, SRCIN1, DUSP7, INTS5, DIAPH1, KCTD3, TCHH, SIPA1L1, IRS2, DDX10, WDR48, SLC24A1, TNFRSF10C, WEE1, PRAMEF26, MROH2A, ZNF217, MAPRE3, RB1, MCHR1, WDR59, USP20, DHX34, KIAA0825, RBM20, MACROH2A2, AP3D1, BLZF1, CHMP1A, SKA1, SLFNL1, USP48, NEK5, IRX5, RTN3, AGBL1, RRP12, HDHD3, KRT19, HTR3A, LRRD1, PKN1, SNX18, BLTP3A, TDRD15, OVCH2, TTN, ROBO2, MPDU1, GRP, TVP23A, PPFIA3, SNRNP40, TAS1R1, TRNT1, CHD6, TMX1, LMTK2, C2CD5, SF3B3, RETSAT, SPIN1, ZSCAN32, GPR50, CSMD1, NDST1, NAIP, PLCE1, SARM1, AQP4, KIF3C, TENT4B, ZNF433, FSTL5, COL4A4, KLF7, MGAT3, INF2, SVEP1, LRG1, CA5A, ABCG1, HUWE1, ESR1, RAD21, EN1, CD1C, SNAPC4, LOXHD1, ENTPD6, FAM209B, OR10G6, NTN4, ICE1, PHLDA1, FAT4, FAM222B, PSD3, PHYHIP, ASB15, TBC1D9, FAT3, ZNF512B, DYNC1I2, GPAT2, VEZF1, PDHA2, MSI1, SIRT7, IBTK, SORL1, AJM1, TEX38, PLCD4, CFAP46, CLMN, SFI1, ARHGEF11, TSFM, AVPR1B, PQBP1, TENM3, GUCD1, ASH1L, PHF19, ITGAM, MTMR9, MMP9, NBPF9, NRG2, TEX15, EID1, CARD10, TRHDE, FMO4, ATG9B, CDHR4, PABPN1L, DAPK1, RREB1, RFC3, TIGD2, EDN1, INSC, C1RL, IL18R1, ATG4D, GRIN2D, GRM5, GLB1L, ANXA1, GRIPAP1, SLC49A3, CLIP2, ALDH3B1, LAPTM4B, RALGAPA1, AFAP1L1, CCDC73, STIL, TBL3, PARP4, SORCS1, SLC22A13, DIAPH3, PFDN2, NALF1, PIGV, PPFIA2, IRAG2, ABRA
Column: pone.0295030.s003.xlsx-3samples_exome_dp5_snvindel-Hugo_Symbol; pone.0295030.s003.xlsx-3samples_exome_dp5_snvindel-SYMBOL

Genes (1892): EHBP1, RB1, SLC2A5, UBXN2B, G6PC1, ROBO2, DYNC1I2, RIMS1, IL18R1, CLK3, CFAP54, SYNCRIP, OR5AN1, VRTN, SH2B2, PCDHGB2, CNTNAP5, TRIM58, RNF43, WDR26, NINJ2, ADAMTS1, GRID2IP, PROSER3, ALDH2, TSPAN9, SLC66A3, HEATR5A, DNAH7, CASKIN1, SYNM, FBXW7, SHISA7, RPH3A, SHISA2, LARP4B, USP24, FCSK, ZNF423, NBN, FSIP2, IRX5, BIN1, COL16A1, IKBIP, SFI1, C1RL, SLC16A4, ACAP3, LTBP3, CLIP2, APIP, NCKAP1, USP33, LYAR, DNAH1, ATP2B1, H1-1, ERBB4, MAP1S, ONECUT1, KANSL1L, DNAH11, GPR108, TAF1B, USP32, ASTE1, EPN2, NDST3, TP63, ZC3H13, CLUH, UNC50, AGBL2, MANEA, CASP5, CFAP299, KRT2, ZNF395, TPRX1, IFT88, CACNA1I, DNMT1, ASXL2, EXOC3, IDE, MUC4, G6PC3, TMCC2, KCNC3, NOTO, NOVA1, VWF, CUL2, OR52N5, CYTH4, RNASEH2B, EPM2AIP1, MAPKBP1, ABCC12, TBC1D8B, ABHD8, SLC35B4, NASP, SIX1, CPEB4, PTPRT, TRIM8, CAPN7, KRT19, AP3D1, P4HB, ARHGAP10, ARV1, TDRD15, NRXN2, ACOT13, MKI67, ADNP2, TRIM63, UBASH3A, XKR4, PLEKHH1, S1PR2, SPSB3, CACNA1G, BSN, DOCK4, YME1L1, SNX18, PTPN2, CD1C, DPEP3, ZFP92, OR7C1, RECQL, CALCRL, SLC18A1, PEX14, NIPAL4, ICAM5, SHBG, TSFM, GRIP1, SREBF2, GRIK4, ABHD14B, ZNF350, XDH, CEL, NOB1, SLC24A1, CABLES1, CALCR, LASP1, PIGO, RLF, NEK1, KIRREL2, AGPAT3, FMN2, C2CD5, SLC11A1, OR8A1, SKA1, KIF3C, OR4K2, MAGEL2, MYO6, BAX, MEPCE, ATG9B, TNRC18, TNFRSF12A, ZEB2, NEK5, CYP11B1, ASB12, ASAP3, LRRD1, ATP2B3, LPIN1, ELP2, KCTD3, DENND3, WNK1, VRK3, LRP1, KIF1C, ARL4C, PACS2, HAP1, PCDHB7, SANBR, ARHGEF40, OR2T6, MAPK15, STIL, DPYD, ACO2, RPS5, MAP3K15, CTNND1, TMEM259, FLOT2, DNAH6, ZNF697, CCDC170, LRP2, SLC9A1, PTPN23, PLOD3, NFATC3, PRKCSH, ACTBL2, MBTPS1, BCL6B, WDR59, CD79A, CAB39, ZNF609, PLOD1, FBRS, STT3B, SLC24A4, EQTN, TRPC7, SELENOV, RFC3, AMPD2, DYSF, PLAAT1, FBXO21, RTN3, DHX36, FITM2, RAB3GAP2, TUT7, TAS2R42, RAD50, HTR3A, ZNF219, CCN6, PHF24, SYCP1, CEACAM16, MATN4, MARF1, NDUFC2, ITGA2B, DIAPH1, SHISA3, ZC3H4, ORC3, MAN1B1, DOK4, SPIN1, DCTN1, PRPF19, BLZF1, LAMA5, OLFM3, DCC, FASTKD2, PADI3, EIF4G1, CACFD1, TMEM74, CHST2, DNAJA3, HCAR2, LZTR1, TLE6, PHLDA1, VEZT, DISC1, SVIL, ZNF534, OR6S1, EFNB3, SPEN, OR6C76, CWH43, DYNC2I1, HIRIP3, NUMA1, NGFR, CTTN, DSCAML1, NTAN1, PRDM14, WEE1, CHERP, CCDC175, PTK2B, FHOD3, DDX56, TMBIM4, ALAS2, DDX27, USP48, SLC15A4, ELL, PTPRK, ZNF765, EXOC3L4, CD163L1, ZMYM2, WLS, ZNF433, OXSM, KCNQ1, SEC24B, OVCH2, HNRNPAB, RUSC1, PARP4, SLC35D1, STRA6, CHD6, CATSPER4, LMAN1, ZNF234, SDK1, SAP130, MTCH1, DGKZ, KCNG1, TRMT2A, NEK4, TLX3, TBC1D17, GPR63, NCOA6, TMED1, ZNF280D, CD93, TRIM13, FMO4, SLC39A3, SORBS2, NLRP12, ADD1, INVS, CCDC80, ERBB2, OXA1L, KRT24, ZNF43, RARG, CHD1, METTL3, USP20, RPA2, SCAF1, TRIO, GREB1L, THSD7A, HELZ2, NAB2, RTL9, SACS, CAPN14, ZNF525, ATAD3B, MBL2, DNTTIP1, OR10G6, FCN1, PLEKHG3, ATXN2L, RTL3, RAC1, ADGRV1, ZNF106, CBX6, PIK3C2A, TERT, MCM2, ECE2, SETBP1, APOL5, PLA2R1, ZBTB46, DRD5, GALR1, TCF3, MBTD1, OLFM1, USP54, MTX1, LZTS3, PLCG1, OR7D2, GPRIN3, MGAT4B, FCGR3B, SHCBP1L, CLMN, HMCN2, TNS2, FBXW10, SIRT2, MMEL1, RREB1, MYOCD, LTK, PTPN21, CDH13, CACNA1B, MYOM2, TMEM222, FPR1, CDH2, PCDHB10, PRTG, ATG16L2, PYCR3, SHISAL2A, MRTFB, UNC93B1, TKTL2, TNFRSF10D, KIAA0408, LOX, WDFY3, GFUS, CHRNA4, POLQ, KLB, GPR75, ENTPD3, RBBP8, TRPM4, ZSCAN32, APBA1, ITGA7, CLDN18, OR51B4, WASF2, SCN1B, CCDC191, HMGCS2, LRTM3, SLC16A12, NOD1, CEP170B, LUC7L, SORCS3, GHDC, TSPYL4, MMP2, USP38, GRIPAP1, NIBAN2, UBR4, FGFRL1, FNBP1, URGCP, MATN2, INPPL1, COLEC10, MPDU1, MADD, MRTFA, ELP6, BCL9, SYCP3, TCF15, ZNF44, OR9K2, NKAPD1, PPP1R16A, TBX20, TDRD9, UBA1, ABLIM2, EMILIN1, TRHDE, PHF20L1, IRAG2, VWA5A, RCBTB2, ADSS1, MGAT3, SLC13A3, DUOX1, ACTL6B, TRPV4, PMM2, VEZF1, LAMA2, HK3, PARD6G, UFSP2, OCA2, AGR2, CARD11, DNAH17, PLEKHA6, IL17RB, PLEC, EPHB1, BCAR3, GON4L, WWC1, ARSG, LAMC3, DSG2, CARMIL2, AJM1, HEPACAM, GUCD1, IFIT2, ZDHHC6, GINS1, CDCP2, KL, ICA1, CRACD, LIN7C, YBX3, BRAF, GNAI2, TAF4, SYNE1, CHPT1, CFAP47, GPA33, ACVR2A, PCDHGA8, ISG20L2, CUL7, LARP1B, SACK1H, MYH8, MN1, SLC4A3, ARHGAP6, BLTP3A, ADPGK, HUWE1, SMTN, RPL14, RNPEP, TNRC6B, HAND1, NR1H4, CACNA1S, APOC2, SLC12A6, SPMIP4, CNOT12, MED31, ZNF746, GAK, SLC9A7, GPC5, PAMR1, PLCD4, ATP10A, ANTXR2, PPFIA3, CAVIN2, L3MBTL1, IRS2, TRIM2, NAIP, CPLX3, PKN1, SPPL2C, NPIPB5, TUBGCP6, CCT6B, SLC46A3, TENM2, TBL3, SNAPC1, SLIT3, DNA2, TRIM56, PWWP2B, PLIN1, ADGRA1, SCYL2, HCN4, ARFGAP3, DLL1, RFX5, GABRG2, SLFN12, COL4A5, NAA15, KIF4B, CLSTN2, SH3GLB1, IGF2R, ANO5, MTCL1, GRM3, PHF14, SLC9B1, MVK, BMPR2, GUCY2C, WIPF3, SLC67A2, RNF25, TRAPPC12, SCARF2, B3GAT2, GPAT2, DHX37, TRPV1, PUM2, NALF1, ZNF710, FLG, IL36B, HECTD3, TRAPPC9, MIDEAS, LCLAT1, MAPRE3, UPF3A, HARS2, COG2, FAT4, CD81, PCDHGA7, MSH6, MCM3AP, CLIP4, SLC6A4, BNIP5, NTNG1, KIF2A, ADAMTS20, ZNF805, DVL1, AURKC, PNPLA6, SYNPO2L, MOSPD1, GARS1, EDN1, ALOX12B, SLC22A13, ARMCX4, KLHDC4, LDB3, PLK5, CFAP43, BARD1, SPATS1, SETD1A, KRT6B, POLE, NOTCH1, DAPK1, OR5AR1, HECTD4, PXMP4, FAM193B, LHCGR, FUBP1, SLC30A9, PKN3, KDM4B, VIM, MAST2, SRCAP, C12orf56, DIS3L2, SAE1, SFSWAP, SMARCA2, GRP, STARD10, FRY, SLFNL1, GREB1, RBM42, SRSF11, EN1, NAT10, TCERG1, MUC12, KMT2E, SIPA1L1, PCDH19, LIPI, WDR24, LMBR1, KRT15, LMTK3, SLC15A3, CACTIN, CAMTA1, AGO1, MDN1, NDUFA12, KCTD12, CDCA7L, SARM1, KLHL34, ABCG1, NFIB, VIRMA, PAM, METTL25B, NPC1L1, MSH3, UGT2A1, TCHH, DNAAF9, LIMCH1, ASTN2, MUSK, SLC52A2, GPX1, GART, B3GAT1, NSD1, EXO5, ASB11, SH3PXD2A, NRIP1, NOD2, GDF6, KRABD3, FYB2, HINT3, AASDH, ODAD3, YLPM1, DVL2, DFFB, GSDMB, MARS1, EIF2AK3, PPP4R3A, MEIOSIN, KCNJ14, CLEC16A, CCT4, SRRM5, ZNF600, ECEL1, EID1, RC3H1, GLB1L2, WDR13, ADAMTS5, OR11L1, RNF223, NXPH4, PLXNA1, LAMC1, PLEK2, SUPT20H, KIF6, APC, SACK1E, KCNH3, GRK4, TAS1R1, TNFSF13, GPR32, NCOR2, KCNJ3, LILRA5, TRMT10A, COBL, GIGYF2, FAM222B, CEP164, KDM4A, AQP4, SPATA31D1, CCDC63, TOGARAM2, RNF6, FIGN, EMX1, WNK2, MYO1B, RSPH6A, MPDZ, ASCC3, ADGRA2, CDC23, KCNA4, RHOXF1, DHFR2, C5, SKOR2, THSD7B, DOCK10, JPH1, RIMS2, RSBN1, SIX5, GORASP1, CHMP1A, CDS1, COL6A1, HIF3A, IP6K3, RNF145, CTNND2, ZBTB39, ABCC5, CTSD, TOX3, SCARB1, MEGF8, ARHGAP21, PABPC1L, TTN, CORO6, ZNF451, RFX7, PLD2, C16orf96, AGAP6, MXRA8, EVI5L, LRRC71, RPN2, SLC2A4RG, CELSR1, EIF2AK4, CAMSAP1, SCAF4, CFHR3, EXTL3, CNNM2, NEMF, SCN9A, ZNF674, AIM2, ABCA9, NPHS1, ZFYVE16, MYO5C, PRPF8, PPFIA2, TUBE1, TVP23A, NKX2-5, CATSPERB, IGSF9B, CATIP, CLDN19, MTMR12, TBXA2R, SELENOM, LRIG1, SRRM2, FAM91A1, ZNF775, TBXAS1, TECRL, TNFRSF10C, TSGA13, POU3F1, PIGG, TMEM132C, ANK2, ATR, CSMD1, MMS19, ERBB3, GPR62, PTCH2, LRRK1, SCARA3, DNAH3, PARL, ARPP21, PSG9, GUF1, EVA1B, SIRT6, SMARCC1, ARMC12, USP40, VPS41, OR4S2, EPS8L3, PQBP1, STK35, CEBPE, NAA40, INSM2, KIF26A, SI, ANKRD11, SLC9A4, PRPH, ACAD10, OTOGL, ARC, CAPN15, EEA1, BCL9L, KIR3DL1, CELF4, ATRN, FBXL20, GIT1, DISP3, SLC7A13, GPATCH2, PCDHA3, ARAP1, HIC2, PDE12, CHGB, SFRP5, ZWINT, CHD2, PIK3R1, RIF1, RSPH4A, AHRR, RBM25, CCDC157, EAF2, POU5F2, MIS18BP1, POTEM, NPR2, ANP32E, MST1, YTHDF3, WSB1, GOLGA3, PLXNA2, VCP, TMEM63C, MCHR1, DIO1, TAFA5, TBC1D4, GPR19, CFAP221, HHIPL1, TRAK1, RMDN3, SEC24A, PCDHA2, GLO1, ANO3, ATP8A2, SEMA3F, DACT1, NCAM1, LAPTM4B, AADACL2, TCHP, SPATA31F1, TM7SF3, ZFP41, PGPEP1, ACAP2, CHST6, CECR2, GALNT16, CYP11B2, NEFH, ITGA10, DSEL, HDAC2, SLC18A3, SLC27A3, TP73, CACNA1H, USP21, KIRREL1, MIDN, NAV1, FOXI2, ITPRID1, OBSCN, SALL2, ELOVL5, KLF12, SLC16A13, RETSAT, TRIM24, FAIM, CYP2B6, UBTD1, EVI2B, CLIP1, TNS3, CHD9, SETD1B, DET1, TMBIM1, ZBED11, LNPEP, AR, PROKR1, ADAM28, RAI1, TMX1, LGALS1, PCDHA12, DHX57, SOHLH2, HAUS1, ZC3H7A, SWAP70, SIRT7, ADARB2, PI16, PABPN1L, TANC2, PCDHB11, PRKDC, OR10J1, HDLBP, CABP1, FASN, SNAPC4, ACP6, CLK4, SPOCK3, FASTKD3, CNKSR1, NOTCH2, TEX38, ELOA2, LINGO1, FAM227B, ALS2CL, ZIC4, DLGAP4, RCAN2, TRPM3, KRT222, EIF2D, CCDC144A, BAIAP2, NPC1, DPY19L2, ATG2A, ACACB, GPR156, VWDE, MYL12A, BPIFB6, FBXL19, CMKLR2, RFX8, PLPP1, APOB, SPTBN2, SRGAP3, PLSCR5, ZSWIM4, RBM20, ANAPC1, WDR48, SPTA1, TBC1D22B, RGS4, TEX15, MYPN, PRAMEF25, CNGB3, DPP3, DCHS1, SDAD1, TOR3A, MGA, FOXP1, SPATA33, ANXA1, MED8, ZNF516, CLDN14, PDS5A, STK38, SRFBP1, BEST2, PPFIA1, ADM, TET2, CFAP46, CHD8, TECTA, OR4D1, SLC25A52, LGALS12, STRN4, BATF3, HOXA1, SLC25A25, TAS2R8, CEP290, ANGPTL5, CRTC1, SHANK2, CD82, INTS5, ZFAND5, APOL6, BACE1, PRKCZ, N4BP3, LSS, GRK6, UCKL1, PANK1, ADAMTSL1, RCOR2, ACBD5, DTNA, IQSEC2, KIF5B, TENT4B, NLRP11, NKX2-8, ATP10D, TMPRSS6, LINGO3, TAL1, ADAM21, SEC31A, PODNL1, ZC3H12C, GPR50, PLEKHA4, CNOT1, TIAL1, FAM204A, GDF5, CEP350, USF3, LHX2, ZNF382, CCDC73, PEG10, PEX1, PHYHIP, OTOP2, ADAMTS18, DDX60L, FMR1, LRGUK, PCDH15, INSL4, BMP3, MMS22L, H2AC20, RIGI, DLGAP3, LRP1B, DOP1B, ANKRD24, ADPRHL1, SOX6, AP3B1, RASGRF2, MAPKAPK5, BMPR1B, NR0B1, ALDH3B1, SF3B3, GBP3, MOGAT2, UBE2O, PBLD, KASH5, DDT, CDC7, UBASH3B, INSYN2A, RADIL, LARP7, SIPA1L3, EPN1, APPL1, PCDHB5, MYH3, CCAR2, ZNF625, SHKBP1, WNT11, MARCHF9, PRR13, HMCN1, CRNKL1, SPATA31G1, PLAGL2, CELSR3, PYHIN1, DAZAP1, ZNF248, SEZ6L, KLF17, SPATC1L, TBC1D9, SLC6A2, SACK1F, MUC5B, EVC2, FREM1, B3GALT6, BACH2, ADGRB1, DNAJC16, DLGAP2, EVI5, AHNAK, ADD3, C6orf141, MYO9A, CCDC120, NOS3, GRM5, NAV2, NRG2, ERICH3, STRC, TCTA, TCF7L1, CLEC1B, INSC, KIAA0232, FNDC11, PCLO, SEC23IP, LRRC4B, ESR1, INPP5J, PNISR, NSD3, SLC35F5, ICE1, SIGMAR1, SZT2, RRP12, PCDH17, SLC27A6, NOP2, EIF2AK1, GPR87, SLC25A12, ALDH1A3, ZNF638, UBQLN2, CAPN11, PPP1R3F, GRIN2C, PLPPR4, ACSM2B, SERPINB10, ARHGAP24, TMPRSS13, NUP205, B4GALT4, SDSL, MB21D2, MORN4, RANBP10, ADGRL3, CCDC6, VCL, GSTP1, EEFSEC, PRR35, SUPV3L1, NBEA, MAP4K5, HDAC5, PGBD5, JMJD6, HECW2, GOLGA6L4, CCDC136, MARCHF11, SETDB2, MYO3B, DPF3, PHF3, CYBB, OR2C3, TMEM169, KCTD13, ISLR, LRRTM4, PRR11, ZRANB1, MPP3, FAM199X, TMEM94, PHKB, DDX11, TULP1, ESYT1, OBI1, MBD5, HORMAD1, MAZ, SECISBP2L, LRRK2, AAMP, NR3C1, ZNF140, NKX1-1, OR14C36, COL6A6, CDH1, TCF4, RALGAPA1, SLC5A11, COL4A4, PRSS56, WSCD2, SIAH1, KRT3, ADGRL4, OPLAH, IER5L, SCUBE3, AKAP4, PLCH2, PPRC1, PTPRU, PRP4K, EDC4, EIF4G3, ITGB4, KDM5A, KIF20B, RIMBP2, ARHGEF2, HDHD3, IWS1, ZNF512B, SRP54, PRPF31, F2R, NEIL1, PNPT1, PRRC2C, MED1, FAM209B, ISM1, ZNF202, SULT1E1, IPO13, VCAM1, COL8A1, ARFGEF2, ZAR1, PALM3, TMPRSS3, GPR18, PLBD2, DNAH5, HELB, IRS4, TP53, FAT1, GLB1L, KRTAP4-3, SNRNP200, TNS1, CD58, QSOX1, RIPK4, HERC1, FOXK2, ARHGAP33, ADCK1, QPRT, XIRP2, AFAP1L1, OR8G1, SHROOM2, FRYL, ERCC4, FOXJ2, TRMT44, OR6C75, TYK2, PPP1R9A, OR52B6, TMC1, OTX2, DZIP1L, MMP9, FUT9, MEX3A, IRF5, SLC25A46, CSPG4, TTYH1, ZEB1, IPCEF1, BICRA, SRP72, OSBPL1A, KIAA1549, SLF1, MUC17, ESPN, LRRC74A, NECTIN4, GMEB1, SPTBN4, TRPS1, ZFYVE28, C20orf173, TRUB1, DCUN1D5, TECTB, OR5D18, CLEC7A, SHOC1, LRG1, NDRG1, SARDH, IPO7, FNDC1, EP400, JAKMIP1, GTSF1L, NLRP2, CCDC88A, PHRF1, SLC25A44, KCNB2, ENG, LYSET, SLC16A6, TOPBP1, BIRC6, CTDSP1, NF1, CYP3A4, OR1A2, ARSD, CDC25B, PCDHB12, PLK1, PIGV, ZMPSTE24, ERO1B, SPOCK2, ITSN1, SQOR, SH2D6, NFE2L1, CARS1, FAM222A, EPHA5, LUC7L3, FAM9A, RAD21, CYP17A1, CASP14, NKAIN1, MMP21, FBXO42, E2F2, OR7C2, LIPK, ANKIB1, EBF1, PAX8, TAF7L, PTPRJ, KBTBD2, MROH2A, MCM5, AMHR2, KRT75, AP2A2, PTGS1, PCDH1, SERPINB4, INPP5D, IL40, RCOR3, ATP13A2, ZNF511, JAKMIP3, CYP2C18, WNT9B, KRTAP12-3, FOXB1, PITRM1, TIGD2, PCDHGB7, LLGL2, SULT2B1, IDO1, OR7E24, NOXRED1, D2HGDH, WDR74, NFATC4, OXER1, CLDN1, TSSK6, FBXL2, BLTP3B, ASB14, TRNT1, SLC49A3, SPHKAP, VPS33B, PSMD9, DDX10, CYTH3, CHD3, AGO2, MIA3, INF2, CRACDL, MEP1B, DNAI3, SINHCAF, KDM6B, IGFN1, ANK3, KCNMA1, KCNK13, SLC14A1, ZNF12, FBXL18, AVPR1B, RHPN1, SLC26A3, MTMR10, CLCN3, KRTAP6-3, POLR1G, GPR55, SEMA6B, ZNF517, CCDC88C, EPS8L2, SSRP1, RBMXL1, FKBP9, MTCL2, PCDHA13, DCLK3, AXIN1, DNER, NPRL3, CST11, DIS3L, SYCE2, CHST14, DNAJC4, MAP2, EOMES, EGFR, TTYH3, VASP, HOXA5, SESN3, FETUB, SPTB, TREH, CFHR5, SALL4, SLCO1C1, RBBP7, WASF3, PDE4DIP, ALPK3, FAM184B, USP34, FGFR1, TRAPPC8, DHRS9, UNC80, RGP1, COL5A1, RNF151, MUC2, LRRC14B, NRG3, VAV2, TAF11, GALC, SVOP, OR2A7, MFAP3L, CYP4F12, DMXL1, NHSL1, XIRP1, FASTKD4, BAAT, SH3BP1, ODAPH, CKB, ALDH1A2, ATP13A5, SFRP1, EDAR, ULK4, TAF1L, TTK, RBMX, KLF7, SHISA6, NDST1, ZNF394, KRAS, STAT5A, BAIAP2L1, SMC5, SLC30A8, MTMR9, RBM47, NETO1, MRGPRE, OTUD1, KIRREL3, DNAJC13, GRIN2D, SORL1, CDC42BPA, XYLT1, SOX8, CASR, NEB, ADRA1D, SCNN1D, EPRS1, EZHIP, GSTZ1, POMGNT2, CIC, LRIF1, TTF1, UBR5, CD160, ABHD16B, TAAR6, DSPP, RNF19A, ZFAT, SCAPER, ENTPD6, CATSPERT, CFAP53, RGS11, ABCA4, SLC35G2, REPIN1, NOL10, ARHGEF11, ASH1L, ITGAM, SNRNP40, GPD1L, ARL4D, ABRA, TRPM6, SNRPC, PHF19, CCDC70, PTPRF, NHERF2, PCSK4, DCAF4L1, PNPLA7, KIDINS220, ZMIZ1, PRMT5, ASPDH, TSPYL2, CUX2, TUBGCP2, KIAA1549L, PAN3, ZBTB8B, ANKRD36, LRATD1, PCNX3, KNOP1, SLC35G5, IQGAP3, MTHFD1, PLEKHG1, PLPPR3, TMC5, RAD23A, SH3BP4, TENM1, CLDN15, ENAM, SLCO2B1, EMC10, IKZF4, FBN3, ATP12A, ADCY9, RNPC3, ETFDH, ADGRL1, MSI1, PHKA1, FHDC1, PHLPP1, LMTK2, SPICE1, OR5J2, PRF1, DUSP7, FURIN, SYNJ1, KLHL29, XRN2, PDHA2, DICER1, MAGEB5, NIPBL, CUX1, PLCE1, HIRA, PLIN4, ATG4D, DST, RYR1, CCNL2, ARHGEF33, RNH1, KIF7, ISLR2, WDR81, ATG13, SORCS1, IBTK, VPS13C, USH2A, FABP9, PLXND1, BABAM2, FREM2, CRYBA2, CAMTA2, HCFC2, TTF2, CEP112, ASB15, PAX7, SURF6, TRPV6, SEC23B, ADAMTSL2, ZBTB48, CA5A, KRTAP1-4, GMIP, MC5R, TDRD6, ZBTB21, FAT3, SVEP1, C6, ITGA2, EPB41L1, PFDN2, YARS1, PIK3C2G, CD1B, RAPGEF3, ZNF324, MAP7, ERN2, ZNF891, PLEKHG4B, ZFHX3, KRTAP10-3, PSD3, TRPM2, PAIP2, KIF13A, MYH9, NTN4, TNIK, PRSS27, SLC25A42, ZNF217, CCDC40, SAFB2, RBM33, SSC5D, MGAM, EVC, CRHR2, TJAP1, DCSTAMP, EMC2, GRAP, SMG6, CASKIN2, LOXHD1, ZAN, LIMK2, TENM3, ZNF804B, GDF7, TNK2, TFPI, POP1, ZMIZ2, JPH4, FANCB, DECR2, PLXNB2, DDX43, CDHR4, C1orf116, COL5A2, DIAPH3, TMPRSS11B, MUC16, ITPR3, ASB10, DNAJC14, NRG1, SLC20A1, ANKRD18B, ADAMTS19, CA4, CARD10, QKI, KCTD7, COL2A1, NLK, SALL3, FSTL5, COL9A3, KIAA0825, BST1, EPG5, DOCK3, MAP3K3, ZNF729, NOXA1, SLC5A2, DNAJC5, LARS1, USP26, ZNF776, PPL, LILRA2, IFT140, NLRP7, POLA2, ABCB5, MACROH2A2, TOX2, CDH16, DHX34, CPB2, CACNA1D, HCFC1, TFE3, MBIP, TSC22D4, PNPLA1, GRIK2, TNRC6C, TMEM117, FHAD1, RPL22, APOBR, IQSEC3, CLSPN, OAS3, HTRA3, RAG1, HTR6, PLPP4, SMOX, CH25H
Column: pone.0295030.s003.xlsx-3samples_exome_dp5_snvindel-Gene

Paper: PMC10849215
